Paper: PMC8309059
Source: Rummagene, which extracts columns of genes from supplementary tables. Genes are given as human symbols even where the study used another organism, and not in the table's order.

Column: pharmaceutics-13-01031.nxml--P450_Isoforms
Caption: CYP2B6, CYP2C19, and CYP2D6 activities with IC50 values ranging from 21.9 to 25.5 µM (**Table 2**)  Inhibitory potential of seongsanamide A against the activities of nine cytochrome P450 isoforms in human liver microsomesCYP1A2CYP2A6CYP2B6CYP2C8CYP2C9CYP2C19CYP2D6CYP2E1CYP3A
Genes (9): CYP2C8, CYP2E1, CYP2C19, CYP2A6, CYP1A2, CYP2D6, CYP3A4, CYP2B6, CYP2C9
